Source: Rummagene, which extracts columns of genes from supplementary tables. Genes are given as human symbols even where the study used another organism, and not in the table's order.

Genes (1954): SMAD4 ACAD11 ZSWIM6 TIMP2 GSDME EIF4E2 MMD MRPL19 NLGN4Y RBM28 TRIM13 EEF1AKMT2 MAPK10 CREBZF PEX6 GAL3ST4 LUC7L3 RRM2B PCTP MSH5 ZNF235 EPHB2 ARL6IP4 PAIP2 MTHFD2 DST PSMB7 ALDH7A1 SUPT5H MTX2 BRCC3 SPART SLC49A4 SRP68 LRRC7 DLGAP1 ETS2 C1QC STK3 AFMID CBR3 TCEA1 DPY30 ARMCX4 SRP19 ZNF714 SIRT3 DNAJC24 RBBP7 YIPF6 RNF11 BCL6 COMMD3 CDKL5 BMP2K PTS TMBIM6 SIAH1 MTHFD2L ZNF322 HPRT1 CAAP1 PARP2 OTULINL BCKDHB BLNK XYLT2 HLA-DMB MYDGF RBM4B SPG21 SSH1 KDM3A TTBK2 RASAL2 IFT88 CAMTA1 PPIL4 ORC4 NDUFV1 TM6SF1 ATPAF1 SAMD4A XYLB CMSS1 DEGS1 RHOBTB3 DPH6 ARHGAP22 UBL3 SHTN1 PTPRO FANCL RNF170 H6PD RNF175 VIRMA AIMP1 CREG1 CRLF3 HOOK3 BIN1 ARF4 CENPP FNBP1L DAZAP2 RANBP9 SELENOF ARHGAP6 FARP2 SRSF1 TNKS2 TUBA1A KHDC4 MSH6 WWC2 RNASEH1 FAM168B PLAGL1 LY86 PNRC1 PHC2 CDK6 TATDN1 ETFDH LRRC74A UFL1 SLC36A4 MTMR8 SENP2 SSBP2 CAPS2 TAF1D P3H2 FOCAD YTHDC2 MAML3 ABCB7 SENP3 HAUS2 ZNF493 PDGFB ATP5F1C DOCK5 GPATCH2L HNRNPDL SRFBP1 GABPA FRS2 CD9 FRMD4A NOL7 ASPHD1 HLA-DRB5 NIPAL2 APOE ATL2 MEF2C HAGH DEK STX17 UBLCP1 NECAP1 ROR1 VAPA PDAP1 TMED4 GGCX MTCH1 WRN ARL17A TBC1D30 DDX5 NUCLEOLIN SPDYE2 MTERF1 PAXX RPS6KA2 SUMO1 SLC4A5 CNBP RUBCNL AGBL3 RAPH1 COX7A2L SH3PXD2A MPRIP DDX18 GCFC2 PJA2 P2RX7 TNFRSF11A METTL14 DCTN2 GLS CIRBP MTUS1 FAM91A1 DHX57 TM7SF3 HERPUD1 ZMPSTE24 APPL1 CEBPZOS BIRC2 CNOT7 SPDYE1 NDUFAF7 TSEN15 SEC62 ARFGAP2 SHOC1 TMEM144 ARHGAP12 PHF14 DDX47 NEURL1 PLAG1 SLC29A3 CTNND1 CLECL1 LRRC4C MED6 GTF2IRD2 HECTD2 KCNK13 FANCC CHSY3 ERP29 ANKRD10 GNG10 RASGRP3 ME3 SEZ6L APBB1IP NF1 SMURF2 ICA1L LHFPL2 MCFD2 ZC3H12C RB1 FPR1 ISCU ATAD5 IQCH SGCE ARHGAP21 UNC13B GPATCH11 PWWP3A VEZF1 COQ2 PCNP GAS6 PAXBP1 NADK2 ARPP19 DEAF1 RUFY2 LSM6 DHX29 ZC3H6 SH3RF1 SLC26A5 LGR4 SORBS3 UBR3 MEF2A PGM3 UBE2E3 ST6GAL1 FMNL3 TK2 TMEM51 UGCG TMEM192 POLN PUM3 SFT2D2 CCR1 HLA-DPB1 BMPR1A HNRNPA1 RTTN ZC2HC1A MGST3 TRPV4 SEC13 GHRL UTP20 SLC20A2 SSR1 DUSP16 SPATA7 PIK3R1 SEC63 NDUFS6 TTC33 FKBP14 FGD6 PANK3 TSEN2 EIF2A C2CD2 POLI GNB4 SORT1 TTLL3 MITD1 LRRC69 EFCAB13 EIF4A2 TRAPPC11 REDIC1 ICA1 DDX19A UCHL5 NUP133 NUDT3 GFM1 COPS7A ZNF141 ZNF518A RWDD3 NUP107 CBLL1 PGM5 AKAP19 METTL17 POLD4 XPNPEP1 ITPRIPL2 AP3M1 PUS7L AZI2 CDC5L TCHP MPZL1 ZNF124 TXNRD1 RPS25 OSTC TKT STT3A NFU1 SPRED1 POT1 MRPS9 NAF1 H3-3A SEC14L2 EBI3 EYA2 FAM149A DRG1 CD164 ADGRG6 IRAK1BP1 SREK1 MYL6 LPIN2 CCDC50 PELI1 SRP9 CRYBG3 SLC1A4 PRDM11 ROCK2 BMS1 AK2 USO1 RAB11A PEX3 SLC35G2 PLAU SPDYE3 GPD2 ADNP2 DARS2 CCDC171 ZC3H14 RCL1 NONO TPST1 TAF7 OSBPL9 USP54 CC2D2B SF3B2 CCP110 ZNF213 ZZZ3 ING5 HMGN3 CLOCK NOM1 AIG1 CCDC18 SLC35D2 STXBP4 CALCR ZNF431 IFNGR1 RAB6A TCP11L1 TBC1D32 ASB8 SCIN KCNJ5 ABCC3 APH1B LIPA CCNH MARCHF1 COMMD9 CCNI FBXL3 OGN UNC5B RNLS MBTPS2 UBA1 TTC19 LMBRD1 DOP1A BBS2 ADCY2 TEFM C22orf39 RBM12B SEPSECS SMC5 PTPRM SLC33A1 CDC14B PRKD3 ARPIN PYGL CPSF7 UQCC1 MED28 MAN2A1 PSMC6 SRSF2 PKD2 SYT1 NOC3L ZNF621 FBXL18 CD83 CDC42BPB TOMM70 GAREM1 RABGEF1 NBPF11 UBN2 CTSL SNAP23 PRMT3 PSMC1 ERMAP ANKRA2 SUDS3 DNAJB11 STING1 ZKSCAN8 DENND6A CDC27 SLC25A32 MTHFD1 IPPK TTLL4 GARNL3 OSTM1 RABL3 SLC46A3 SPAG7 BTG3 EIF1AX SREBF1 ITPA SEC23IP C5AR1 COX4I1 SDCCAG8 PARK7 EMC2 ENG STX18 CCNK MICOS10 NEK4 PAQR8 RYK PMPCB SART3 PHF6 TAB2 TPGS2 TAF2 TWSG1 ZNF814 IL13RA1 NKIRAS1 OSGIN2 DCAF8 GPR34 THAP6 SDCBP MIPEP FNTA BHLHE41 C6orf89 AMZ1 SCRG1 ZRANB3 FEZ2 VDAC3 RNMT COPA DNAJC9 FHAD1 UCKL1 TANC2 ATP5ME CSDE1 CARHSP1 IPO11 TTC8 COPG2 TTI2 TEX14 SNX13 ACVR1 ERLEC1 AIDA TRIM73 FILIP1L ITGB5 MRPS21 ATF2 ANKDD1A TRIO PTPRB FAM216A TSLIG2 C3 DTNA SH3D19 SMIM35 CLIC4 FGL2 ATP8B1 USP16 RUNX2 CD99L2 CD74 USP46 CPLANE1 GANAB UEVLD PSMA3 REEP3 RNF141 TBL1XR1 CEP44 DONSON ANAPC5 SLC38A2 ZNF559 ZMAT3 TUBB PROS1 MORF4L2 PTBP2 MAP3K7 GLYATL1 PLAAT3 ATP5MC2 PEX1 GAS2L3 IL18 EYS ERCC6L2 CSTF3 BTBD8 CPSF6 ZNG1A RPE NCBP1 FCGR3A NFRKB NAB1 RPRD1B CHD9 SRGAP2B PUS7 DDHD2 DDOST SKIL MTURN UPF3A CCDC200 SIPA1L2 GPALPP1 LMO2 HACE1 FPGT SKIC8 MARCKS SLC31A1 ZNF783 FADS1 FAM168A CBR4 LRRC40 ZFHX3 GLIPR1L1 WDR73 HLA-DPA1 EIF3M POMP BZW1 PEX7 ITPRID2 BLTP3B SDHD ARL6IP6 KIF26B USP6NL RNPS1 ATG10 STARD3NL NDUFS1 CDC16 ITM2B VDAC1 GPR65 GTF3C3 NUDT13 COPS8 SOCS6 CCDC125 SERP1 ZNF562 USP45 DHRS12 C1QA CLNS1A DUOX1 TRAPPC13 TRMT11 TRIM23 LPAR6 KPNA1 GTPBP10 YTHDC1 ZDHHC17 PRPF40B OSER1 PNPLA8 NAT9 RPL7L1 EVI2B LMAN1 ZNF791 SLC25A3 MTA3 ZNF91 GTPBP8 RMND1 HLA-DQB1 TM2D1 MMP24 SIL1 ZNF565 FDX1 PTPN12 THUMPD2 ANOS1 ENO4 RIMKLB NUP58 ABCE1 FAR1 FKTN ENTPD1 FCGBP MLXIPL EMC1 INKA2 SUMO2 HNRNPA2B1 REEP5 LPCAT2 P2RY12 SMIM14 SLC35D4 PCBP2 NMD3 TMEM39A PPP2CB PFKFB2 TAF11 CAND1 SUPT3H ZNF718 XPA LONP2 CNTLN CEP68 AXL CCDC39 ST3GAL6 DHRS3 FAM199X PHKG1 TTC23 PNPT1 OMG ELAVL1 GOLT1B SCAMP1 FAM76A FAM149B1 TRMT10B PARG AP1M1 FBXW8 ZNF302 KLHDC3 WBP2NL RCBTB1 NHSL1 PEAK3 TMEM65 ZFYVE16 TCF12 EIF2S3 USP40 KHDRBS3 DHX15 ELMOD2 DISP1 OSGEPL1 ADIPOR2 TMEM165 TNNI3K ELP2 PIP5K1A WBP4 NIPSNAP3A HAVCR2 SLC35F5 HDAC9 TPK1 RNF103 MRPS27 ZFP64 DCTN4 STPG2 TMEM50B CHCHD2 NUCKS1 ANAPC1 SUCO XPOT QKI NHS TLR7 HAUS3 BCCIP POM121C ALDH2 PSMD12 MLX AHCYL1 MTCH2 C11orf58 ARL3 TSC22D2 SWAP70 ADGRG2 FAM219B WDR43 UBA2 DRC8 BSDC1 LTC4S RNASET2 VPS37A SCP2 SCARB2 ATP6AP2 ACOT13 ACOT9 ILK UFSP2 SPIRE1 KIAA1958 LUC7L2 SMU1 CRIPT DTWD1 ZNF736 ATP6V1B2 KATNAL2 EIF4E EXT2 TCOF1 MOB1B RUSC2 SNIP1 INTS10 SRGAP1 RGS12 SRPRA TRIM66 ACSM3 SETDB1 HDX GINM1 ALDH3A2 CX3CR1 COX20 RPP30 MED14 CBX5 EML1 MYH11 PPT1 EIF2S1 SLC25A36 PABPN1 WNT5B RMND5B HLA-DQA1 ST13 MZF1 CCT4 TYROBP VPS11 STAMBP SARS1 USP22 ARHGAP24 NOAZFP DRC9 FMR1 MSH3 MTMR2 ZNF641 RPF2 INTS14 SLC7A6OS PLEKHG1 JKAMP SFMBT2 BCL2L13 JUND ACADM FGD4 TSN PHF3 TMEM33 FHIT CORO1C G3BP1 TMEM248 MAPK1IP1L ANGPT2 FBXO9 SLC1A3 MTOR ESD TIMM17A ZFAND5 HLA-DOA PHLPP1 MRPS25 NCKAP5 MCF2L2 DDX52 HLA-DRB1 WNT2B FAM120C SCML1 ACCS RAB32 MTPAP PSMC2 PTOV1 EPB41L2 UBE2V1 ACVR2A UBA5 CPEB3 U2SURP ZDHHC21 CPA6 GGT7 EVI2A TP53INP1 EPB41L3 TYW3 MCEE ADAM28 AFDN EOGT KMT5A TMEM167A WSB1 PLXDC2 PER2 NSUN5 GART ANKAR BAIAP2L1 APOC1 FNDC3A CHPT1 PHLPP2 PROCR ZNF25 FAM185A TRIM5 SCYL3 MIA3 CD86 ERMARD NME9 CSTPP1 ECM2 ULK2 ADAM9 SNX24 STAMBPL1 MRPL20 FAM177B EIF4ENIF1 ST7L TRIM34 RECK PRPF39 DTWD2 PAAF1 TIPRL CYFIP1 NBPF15 ZNG1E PDIA3 SRGAP2 NPHP3 SESN1 TMCC3 SENP6 APOOL BLTP3A LRPPRC SPP1 KLF9 BICD1 EGR1 HNRNPA3 KCTD9 RBX1 SCRN1 RNPC3 ARL6IP5 SMARCC2 CPED1 DBT SAP30 ATP13A3 CXADR HIF1A FSIP2 ZNF717 AEBP2 RFC1 VAMP8 THRB SETMAR MGST2 DRC3 XRRA1 FAM135A SERPINB8 SEPTIN2 SDHC DNAJC2 LNPK RFC3 EFHC1 CARF COMMD2 CYP4V2 EPM2A HDGFL3 EDDM13 RMDN2 ABLIM3 FBXO25 ZFYVE27 ERCC6 MED12 CCT8 NAALADL2 PPP2R1A ARCN1 ZNF875 PTPRG HNRNPR KCNIP1 NDUFB8 GTF2A1 SLC8A1 CDKN2A CAMK1 CCNC SH3GLB1 ELL2 ZNF618 NDUFAF6 RARS2 TRAM1 ALG11 KDSR TENM4 LRRC37A3 ATXN3 ACSS1 IL15 FDPS ATP6V1D SMARCAD1 RRP15 IBTK CYTH3 VPS36 RNF41 MFF SPIN1 NME3 IDNK FRG1 HNRNPAB RNH1 TBC1D4 CCDC90B PDCD6IP SLC51A GNPDA1 BCAR3 MPC1 ATE1 BTBD1 SYNC MDM2 GPX4 ZNF451 PRKAR1A KLHL7 SSR3 MGAM DSE B4GALT1 OSBPL3 RAD23A CAB39L KCNC3 NHLRC3 ZNF519 NAA15 SMAD5 COPS5 ABCC4 KLHL5 SEM1 PLEKHH1 ATP8B4 LAMP2 FARSB HSDL2 TLR2 LRRK1 DARS1 NUF2 ARPC5 TXLNA CTDSP2 ELP6 PSAP CCNG1 IFT122 DRC2 MRNIP OLR1 B3GALNT1 TRPM2 NIPA2 TGFBR1 GPR160 RNF146 TLN2 UQCC5 SLC9A7 HTRA1 CAMSAP2 CC2D2A DENND2B MIOS CHCHD6 PPHLN1 MED11 SHPRH ZFY SMARCA5 WDR27 NSRP1 RO60 PIP5K1B ZNF81 CACNA1D APBA1 SLC16A4 STK38L CP MINDY2 METAP2 MGLL PACRGL GASK1B PEX11B RGS1 SRGAP3 FRA10AC1 SETBP1 TTC27 ABRAXAS1 SUSD3 TMF1 RBCK1 C12orf76 IER3 PICALM CLPTM1 ABCG1 HMGB2 SEC31A ACTR10 SSC4D CCDC28A TMED10 IAH1 SLC66A3 COQ4 GOLGA2 ZNF490 CIAO2A ZNF577 ANKMY2 UNC50 DLEU7 MAP2K4 PLA2G4A KTN1 CCDC191 IFRD1 CCZ1B GALNT2 C3orf38 PUS10 VPS4A NDUFA10 FHIP2B GFM2 PCSK5 MTCP1 ZNF345 AZIN2 TRIT1 PTRH2 ZSCAN30 PDE5A ST7 ENO1 RBBP4 EIF2S2 CADPS2 PSMD5 FAM110B TRIQK MBNL2 TMEM220 S100A11 PAICS HOOK2 GOLIM4 APIP KRIT1 CLEC5A MED23 TCF4 RASA1 MIB1 PRIMPOL CSF2RA NDUFB9 TXNDC15 EPS8 ARMCX3 TMED8 HTR7 CEBPD SMARCE1 SLC2A5 USHBP1 PRNP ID2 GLCE PRKRA FUCA2 ADGRA3 BMERB1 TUBGCP5 PAN2 DCTN6 ATP10D MAP3K12 FGFR1OP2 CWC15 NEK11 RNF217 ABI2 RPN1 COPB1 ZCWPW1 NAV3 SRSF3 CDC50A RPS27L HNRNPH3 TMX1 IPCEF1 EXOSC3 TSPAN15 CDKL3 RNF150 ZNF738 CENPC GNL3 KLHDC1 MAT2A CD302 FMO5 CLPX NPM1 EAPP CHURC1 USP53 SH3RF3 LTBR NSMCE4A NOL11 EXOSC8 CDK7 TSHR ALCAM EIF2B3 GATAD1 TNFRSF10D PTPN11 YTHDF3 RANBP17 CYBRD1 MYEF2 LILRB4 ZNF254 CEBPZ MTMR10 GORAB CD81 ZDHHC2 NUP42 WDR12 TPRG1 MED12L MICU3 HLTF INSYN2B MTBP GMFB FCHO2 COPS7B MASTL FARP1 AKT2 FBXL13 PCNX2 SEC23A CERS5 ZNF512 YWHAH NAA20 UBE2E1 RER1 CCDC14 DEXI PTGR1 FAN1 CSNK1E PGK1 SMS OGFRL1 HLA-DRA ORC3 CFL1 MSR1 NRF1 TIAM1 ASB14 SCPEP1 DPYSL2 GTF3A SEPTIN10 ZNF333 PRPF8 KCNMB1 C11orf65 MAP3K21 OTUD6B DENND3 UBTD2 APEX1 PABPC4 DZIP3 OPRM1 CEP170 RUFY3 CEMIP ASPH TSLIG3B MEAF6 MRPL13 CCNT2 USP13 ARG2 TG TBC1D12 PPM1A NDFIP1 POLR3A SRA1 STX7 SECISBP2 MKLN1 HSPA9 TBC1D16 SLC60A2 CREBRF ATP5MG UFM1 SEL1L NCBP3 MIGA1 CLEC7A MFSD6 ZNF326 PSMG2 MTHFD1L GLDN HDHD2 KCTD18 TCAF1 SLC25A12 CRIM1 IGSF21 TMA16 SERINC1 RALBP1 ATG13 CYBB LIMS1 NUAK1 RAC1 CABLES1 TMEM242 PPWD1 DSC2 NIBAN1 FOXP2 MRPS18C ATP2C1 TMEM179B ADAM17 NDUFAF5 BNC2 B3GNT5 NEK10 ENY2 RIPK2 RNF14 SLC4A7 CASC3 AKAP6 HMGXB3 SH2B1 TLK2 SRSF7 IGSF6 MPV17L ALG14 HSPD1 PIN4 AQP11 KPNA5 LSR METTL15 DCBLD2 NEK9 PLD2 DNAJC10 PSMB2 ELOC DLGAP4 ZNF362 PSMG4 ERGIC2 SLC7A6 MACROD2 GSTCD FAXDC2 WTAP LAMP1 SMNDC1 TNPO1 CCL3 LSAMP TMT1A OCIAD1 IFNGR2 MAP3K13 ETV5 IFT74 VGLL4 FXR1 CACNB4 ZUP1 RTN4 CCDC146 TTC28 TMEM106B CHM ZKSCAN1 RHEB OXR1 RHBDL2 ZNF397 CALU HHAT RNF6 UBE2E2 MNAT1 MMADHC TRAF3IP2 SNCA ANKRD6 SLC71A2 DOCK4 SRGAP2C ZRANB1 FGF20 DHX30 NCKAP5L SGPL1 CST3 TMX3 EXOSC7 RMP64 EIF5 CXCR4 ATP5F1B CRTAP SESN3 LARS2 ASPN CD46 SNX7 ASAH1 KDM1A PLK3 TBP MCTS1 FBXL2 SRSF10 PKD2L2 RNF13 CEP83 BRAP PLET1 HTR2B BBS4 HGF VEZT STX6 USP14 ZNF280D MARCHF3 RMDN1 GAPT CD14 MTMR7 SLC24A1 VWA8 IL6ST GMPS UBXN2B RNASEK OSBPL1A IQSEC2 TUBA1B CDIN1 PDCD2 GNE POLR1A MAK CIZ1 DLST TIMMDC1 MRPL42 SS18 SSBP1 KRR1 ANGEL2 SORL1 ATL3 SETD7 EIF3F DSCAM CDH23 FAM177A1 TXNL4A PPIA CCDC170 MYOF COPB2 FCF1 MYO19 HADHA H3-3B LETMD1 SYT17 DNM1L CARMIL1 SUCLA2 HADH ZFP30 TCP1 RBKS SH2D4A NIPSNAP2 C5orf24 PDE4B SYF2 ADAMTSL4 TRIM44 KPNA3 CDV3 KATNBL1 PRPF38A CBX3 DNAJB12 AFG3L2 BARD1 CCDC7 CNPY2 KLHDC2 XPNPEP3 PALLD GNG5 TBX19 AHI1 CILK1 PALS1 QRSL1 ARHGAP32 ARL14EP SUGT1 STARD9 TSPAN33 TSTD2 EIF4B LRRC57 PARD3B SUGP2 C9orf85 LYPLAL1 FAM114A1 PGBD5 GTF2H2 SMURF1 CATSPER2 ACSL3 AP4S1 NRDE2 PALD1 ANK2 ALKBH8 C5orf58 FLVCR2 DHRS7 GOLGA5 DDX59 SAR1B NT5C MRPS31 YBX3 LMO7 EIF2D OPHN1 CYB5D2 PIP4P2 LAPTM4A MRPS35 TEX10 SERINC3 GPS2 CD63 TMEM266 TNFSF13 ZNG1B CRY1 RPS6KB1 FCGR1A BLOC1S6 ATF4 HNRNPK MRPL16 EIF4H AUH STXBP3 NMNAT3 ABHD12B SPCS2 ESF1 CADM1 MRI1 L3MBTL4 SEC24D GRIK1 KCTD3 ZBED5 UBXN2A FASTKD2 ARHGEF7 RABGGTB RIC1 FNTB ACO1 AKAP11 SLC30A6 UGGT2 TRMT61B CASD1 PRLR VCL LANCL2 RARS1 RBIS TMEM168 DYRK4 GET4 INSL6 SWT1 PRP4K CCDC47 ALG9 LARP1B SRSF6 KIN RCOR3 ANXA5 ADGRB3 NELFCD REV3L IL3RA MGAT4A CUL5 ZBTB24 DMTF1 SKI DENR DCBLD1 GLO1 ATG14 RGS10 ABCD3 LEPROT CD276 ESR1 SPATA6 CAPN7 TMEM59 EIF1B IPO5 TOR1AIP2 PMM2 PLBD1 LTV1 EMC3 VCP HDAC2 SLC2A9 ZNF804A PSMD7 CTPS2 OTUD4 GCNT7 GTF2IRD1 ANKRD13C ALKBH3 HEXIM1 EIF3E HBP1 KRABD4 METTL25 IL1RAP CLN8 TBCA PER3 THUMPD1 P2RY13 PPP4R1 ZNF7 C2orf68 CD93 PNKD TSPAN3 MIS18BP1 TVP23A KCNQ3 RNF111 PIP4K2B KANSL1L GTF2I PON2 EXOSC10 CHMP5 SLC8B1 WDR11 ISY1 CEP57L1 ZNF248 SEMA6A MPHOSPH10 UBE2A MRPS28 ATP1B3 ATP1A1 BROX NEDD4L DOCK7 RAB18 RAB11FIP2 PLSCR1 ZBTB41 HMGN1 TRHDE RPF1 YARS2 PGCKA1 NECTIN2 ARL5A ZNF654 TMEM184C ARMC10 CTTNBP2NL HCFC2 HPS5 BRD8 SLC25A13 ZDHHC14 SPRED2 FAM53C BABAM1 CRACDL ZBTB37 UBE3D STK32B RCC2 ZC3H15 POMT1 SF1 DHX35 NUDT4 FAM217A NFKBIZ CGGBP1 XPO4 EXOC5 DCAF6 BEAN1 LARP4 TBC1D23 CEP95 CCT6A NRIP1 MAX PCNX4 KLHL28 ACAT1 ABI3 AASDH SCRN3 EPB41L5 DUT SOCS5 AAMDC MACC1 SCFD1 ZNF433 AZIN1 GPSM2 EXOG FAM3C MON1B UBXN1 HMG20A MAPKAPK5 FMNL2 ZNF24 AMFR DDX1 INTS12 CANX ATP5PB EIF1 TM2D3 NR1D2 NOD1 TMEM163 CTNNA1 SMIM3 IFT80 ANKS3 C3AR1 CDK14 IER2 TM9SF3 PAQR3 IDH3B AIMP2 NR2C1 OMD DPY19L4 ZNRF2 RAB3GAP1 CLN5 OCRL WASL SDK1 IFT25 HMGN2 DLD KCNIP4 PGP FTCDNL1 PCCA UTP18 JDP2 PCMTD1 CIITA SNRPD3 CLCC1 ZNF337 ZNF84 CAPN1 GPR155 SP1 NAA25 CBX1 SLC11A1 RASSF8 CTSO MAP4K5 TTC21B LRMDA CRNKL1 CCDC82 SQSTM1 MORF4L1 NR1H2 NCBP2 PIGF DOCK1 TBC1D2B SPDYE5 NEK3 NDUFS4 FYTTD1 FAM184B FBXL4 ERMP1 REX1BD TRNAU1AP ITGAV FOS FBXO4 MMS19 ZNF790 VASH1 GLRX PEBP1 C3orf62 SLC35B3 ABHD12 ZNF532 CALM2 B3GALNT2 POMZP3 POGK LYRM2 RDX ATF5 ATP5F1A USP42 PI4K2A STRAP ADHFE1 KDELR2 TGFBR2 MAP4K3 UBE2B RBMS2 FGGY NEB NOPCHAP1 NPRL3 RAP2A MTREX DAAM1 PRKN ATAD1 ODR4 SPATA1 ZNF529 KCTD12 SCYL2 GABARAPL2 RTCB ZCWPW2 DYNC1I2
Column: 41467_2025_62964_MOESM10_ESM.xlsx-Macro15-gene

Genes (1509): CBX5 QSER1 RABL6 HLA-DMB HEATR5A IQSEC2 KCNC3 PRKCI RBM26 CCDC82 ATG10 MNDA RUFY3 KIAA0930 OARD1 ZKSCAN1 CLEC16A CLIC4 SDHC KDM4B MFSD11 HDAC5 METTL15 NRIP1 SMIM7 DNAJC17 CHIC2 ODR4 MARCHF1 FBXL3 SIGLEC9 UBE2V1 RBBP4 ATP13A3 DCAF8 OTULINL ENG AMPD3 PLBD1 PAFAH1B1 MTHFD1 FAM110B UBE2W SGPL1 TMEM87A CCDC90B MYDGF STK38L KCNN4 NUP133 EPM2A BICD1 PIK3R1 LRPPRC MCCC1 ZMYM4 CTTNBP2 STX18 LIG1 ZMYND8 SOCS5 DDHD1 PTPN9 KPNB1 SRGAP3 TRAPPC11 CTDSP1 RHOQ IARS1 STING1 CACUL1 PPP1CB KCTD5 UTP6 FLT3 DOP1A GLB1 TIAL1 NR2C1 AKAP10 CCDC170 ECPAS NAPG PTPRJ HMGN2 FANCL PLA2G4A WSB1 AOAH NCKAP5L MBD3 BMPR2 PCNX2 ZNF451 PSTPIP2 ECHDC1 SORBS3 P2RX4 RHOG DPY19L4 TAF2 PRMT2 ACTR10 DGKH SMIM12 B3GNT5 PPM1D ITPRID2 RNF11 SUMF1 NDUFV3 TGFBR1 ZDHHC17 NPTN UBE2J2 FMNL3 CLIP2 BCAR3 CYFIP1 HNRNPA3 PRPF40B AHCTF1 SIPA1L2 EIF4B RFC1 C9orf85 TNPO1 LAPTM4A CTNNB1 DYNC1I2 COA8 BAX NPEPPS CPED1 RASGRP3 MARCHF6 CCPG1 RPSA ACAD10 PAFAH1B2 ARMCX4 ANKRD10 TTC3 SRP9 ERCC1 CLK1 OSBPL3 SPIN1 TSC22D2 SELENOF PSMD5 TFEC SLC35F5 ZNF804A EP400 RTN4 ARL5A NPM1 TMOD2 PER1 DOCK10 MRE11 PLXDC2 SEC24D DOCK8 ADGRA3 LMNB1 TSN ORC3 ULK2 HNRNPR SPATA6 RAB39A CATSPER2 TMEM248 RPP30 HHAT BRCA2 UEVLD UHRF2 TRPM2 VGLL4 MAVS SUPT20H ZYG11B GPD2 PPP2CA PKD2 MORF4L1 SPAG9 PPT1 ANGEL1 ROCK1 SYNCRIP HK2 ATP6V1B2 TMEM260 TNFRSF11A TP53BP2 CANX FRMD4A NHSL1 RALGPS1 EXOSC10 MARCHF3 EIF2S3 DDX6 CSNK1G1 PTPN12 YTHDC2 MAP4K3 L3MBTL4 NAA60 MEF2C CLEC9A ABI2 TRIO SNX18 TENT4A FNIP2 ARIH2 KMT2C MGAT4A MDN1 MORC3 CLEC5A HSD17B12 CTTNBP2NL TAF4B UBE2G2 GPR107 AFF4 AZIN2 ZNF559 RAD54L2 LRRK1 SUGP2 DUSP16 GAPT PCBP2 ERCC6L2 DYNC1H1 ZFP36L1 PAIP2 ADNP2 C12orf76 PTS ERI3 RPAP2 ACSM3 EOGT SAMD4B GOSR1 ATP10D NEK6 STRN EAPP CNNM4 DEPTOR XRCC4 CDC123 TTC27 MAP3K4 WRN NEMP1 STAM2 GNL3L SLC7A6 NR1D2 EBAG9 ZZZ3 ATP10A ARPIN CNOT2 SMAD4 PPIP5K1 MAIP1 VPS36 TMX1 UBE2Z ZNF12 MBNL2 FAM20C PRKCD TM9SF2 LYRM4 UNC5B ZNF490 TBC1D9 CAMSAP2 NAA16 HAPSTR1 BRWD1 STRN3 HADHA MROH7 RAB12 PBX3 P2RY13 KANTR UBE2E2 PLB1 CHUK SPECC1 NR1H2 VPS35 PRKDC TAB2 CDK14 EPSTI1 DROSHA CYBRD1 FHAD1 LARS1 YWHAG TRA2A FAR2 ST18 RABGGTB CTDSPL2 MAP7D1 NIBAN1 ETS2 HNRNPLL ARHGEF7 POT1 HGSNAT GCN1 AUH RYK ALPK1 SETD4 TSC2 PLEKHA2 ANO6 CAMSAP1 XPNPEP3 NUP42 TNFRSF10D NUP58 SF3A3 NSMAF USO1 WDR45B DST NMNAT3 MAP3K20 P2RX7 NUP107 TMEM165 HIBADH CTSH EIF2AK2 MAP3K8 RCL1 HNRNPH3 PLAUR FBXO22 NSRP1 SH2D4A KYNU ALDH2 CEP85L CMSS1 ITPRIPL2 MAPKAP1 HIPK3 TBK1 INPP5B RASA1 MSR1 HACE1 FAM53C TFDP2 SLC25A16 OLFML2B PRKCE TKT LY86 ANP32A FBXO25 ANXA11 PHF3 AEBP2 GGA3 WDR70 HLA-DMA SNX19 HEATR5B PEAK3 LMBR1L SKIL IFI44 GALC PHRF1 RCC2 TM2D1 ABCD3 ZNF587B RUBCNL MRPS28 BRF1 VIRMA HLA-DRB5 LAMP2 MGST2 EPS8 NAGK YPEL2 TUBGCP5 LPCAT2 GIGYF2 PCNP IFNAR1 RNF217 SLK CD83 S100Z TMEM14B TAPT1 C6orf89 POGZ MCMBP ALG8 PICALM CADM1 FOCAD BHLHE41 ZFYVE16 SLC8A1 NT5C MTFMT CDK6 RB1CC1 AQR SNRPD3 PIGN XPOT KLHL5 DICER1 SLC23A2 PSMD11 ABCG1 FLVCR2 UFL1 VDAC2 KLHDC1 MAPRE2 PUS1 RAD21 MAP3K7CL SLC1A4 YIPF4 PTPRE FHOD1 DLEU7 CDC73 KHDRBS1 ALKBH5 UBE2N STXBP3 ST3GAL6 KDM1A DHX8 TM6SF1 KMO SLC4A7 INPP5F PROSER1 KIF27 WDFY4 ATP1A1 SHPK ANKRD52 RPN2 ARFGAP3 COPA XPO4 MNAT1 IST1 HPS3 CLECL1 ZNF91 ZBED4 PRKAR2A MBIP SEL1L ZNF322 POM121 SMURF1 KIF1B PNN SNX30 ZNF362 RBBP6 ANKAR CTPS2 THRAP3 MPZL1 RGS12 RNF103 NNT FAM114A1 CLEC7A PABPN1 GPAT3 HLA-DPB1 TIMMDC1 TLR1 IFT88 LRRFIP2 UVRAG TRA2B C3orf38 YWHAH NCBP3 FBXO38 TUBGCP3 PWP1 CUL5 RNF175 RSRC2 GNAS HMGXB3 ATOX1 DNTTIP1 CERS6 DGKG HNRNPU SSR1 TAF8 KCTD12 RARS1 NOTCH2 MICAL2 WASL RANBP17 ZNF76 P2RY12 MOB3B AARSD1 ADGRE2 BRAP SLC22A15 ST7L STIMATE BTF3L4 SETD3 TBXAS1 PHLPP1 TNFSF13 FPGT PAXBP1 VEZT GTF2H2 ILK PAAF1 PSMD12 ARHGEF40 TMCC3 FBXO7 KCTD13 TMEM39B RBMS2 SLC35A3 NUDT3 LRP1 ACACA MAP2K4 TRIM8 NDUFS4 FPR3 NSUN5 ITGB5 EPHB2 PER3 SCFD1 APPL1 MAP3K2 TNKS2 GAB1 BLNK CHCHD3 ISCU SRGAP1 SMU1 PELI2 CLASRP HBP1 NOD2 METTL2B REV1 RASAL2 CLPX SMCO4 CALHM6 CHSY3 UGGT2 CNTLN MOB1B NR6A1 EXOC7 GXYLT1 CORO1C IFNGR2 TBC1D2B CEP295NL CLASP2 SCYL2 HERPUD1 KIN ANKLE2 TMEM219 ZNF326 IL13RA1 DHRS3 GOLPH3 SAMD8 CSNK1A1 ABHD12 AIMP2 LONP2 SYNJ2BP HTR7 LARP4B PLSCR1 BMP2K WDR11 RPAIN ANGEL2 CPNE1 XRCC1 UBR5 HNRNPA1 ATP2C1 VPS41 KHSRP XYLB RAB32 NDFIP1 EP300 MYO1E SINHCAF ANKH UBXN2B KYAT3 CD74 ABHD2 LYPLAL1 LIMK1 SERPINB8 STAMBPL1 MGAM MTREX DDX39B SLU7 FYTTD1 AHR MPPE1 SCARB2 SERINC1 SIPA1L1 FAM76B DENND5A TM9SF4 DDOST DAP DRAM1 SHTN1 HVCN1 SENP1 ATG14 PAK1 TTLL3 GOPC MB21D2 ZNF621 BICD2 GLS STAT1 EIF3E USP16 NUCLEOLIN ABI3 DOCK7 SORL1 CLCN3 CAND1 EWSR1 SMS HLA-DOA ABL2 MTHFD1L PRPSAP1 GALNT2 CHD9 CNOT10 MTPAP BSDC1 ADIPOR2 TNFSF13B IRF2BP2 ITPK1 LRMDA NAV1 NAA25 HLA-DRB1 SRSF3 PNRC1 LTV1 PRKD3 TAF5L TSPAN33 ILKAP RNF13 ZNF431 HNRNPL DISC1 PPFIBP2 ZNF721 HNRNPDL ATL2 BLTP3A CDC5L DSE TMEM117 TIA1 RIN2 LRRC8D ANKRD6 ACO2 SPPL2A HLA-DPA1 RNF14 SETDB1 WASHC5 ZDHHC2 ESR1 ZSCAN5A APIP PCCA TBC1D12 ZNF317 MAP4K5 IFT172 RABGEF1 TLR7 BAZ1B MARCKS MGRN1 RAP2C LRRC8C MARCHF2 SLC27A1 CHMP5 DYNC1LI1 RUFY1 RGS1 CUL1 SPECC1L IREB2 KRR1 HDGFL3 APBA1 AKAP11 CD93 IQCB1 KCTD3 PUM1 POLI HMGN3 TXNDC12 PARP11 ATXN2 HAVCR2 ICE1 TENM4 CCDC149 ZC3H15 LRRC37A3 NAB1 TBC1D23 CRCP ERMAP SMAD5 UBAP2 DEXI NLRP3 CARS2 LOXL3 GATAD1 MED1 CXCR4 POU2F2 ZNF791 MTMR10 GSTCD SLC9A7 C2CD2 PSMA7 ZNF512 UBE2Q2 TPMT VRK2 MICU1 USP10 PALD1 POLK MACC1 PIP4K2B FKBP14 FARP2 CPEB3 PHF14 KCNQ3 SGK3 SFMBT2 COPB1 TRMT1L SEC31A ELP2 GPR141 PIGF MAPK8 TIGAR EFCAB13 UBR3 ZFR QSOX1 OPHN1 CEP170 FGD4 IDS ENO1 PLAGL1 TTC8 SREK1 ATP2A2 TRIT1 PLEKHA5 GPRIN3 SFSWAP TCF4 WASHC4 RAB20 KIDINS220 CAPRIN1 TADA2A NUCKS1 SMIM14 YY1 KLHDC3 HEXA TLR2 SWAP70 SRSF1 FBXL4 SUSD6 RFC3 IBTK RAB2A NABP1 SCAF8 ARHGAP31 ADAR ZNF141 NVL MTG2 DDX46 CPEB2 RGP1 SNCA ARHGAP17 EIF2B3 USP9X CDK7 PADI2 FAM120A OTUD4 MGA AMFR UBTD2 ZNF280D LHFPL2 ATP8B4 ZC2HC1A GLDN RTN1 ACOT9 AKAP6 TM9SF3 ACP3 ENTPD1 TMEM144 RNF114 STX2 USP40 MCTS1 ZNF562 SLC66A2 PTBP2 SUZ12 CCDC57 LIMS1 SSB CDC27 ATP6V1E1 TICAM2 TK2 PACRGL WARS2 RANBP9 TLN1 DPEP2 SLC25A12 CLTC MTDH MCEE NUB1 TGFBR2 SLC9A6 GNAQ SIRT1 NDUFV2 IL6ST GK EIF3B TOR1AIP1 TMEM51 NME8 GNB4 FCGR2A SCPEP1 SPRED2 GBGT1 STAG2 LAT2 KTN1 SLC25A46 TBC1D9B SLC35D2 CIITA HERC2 CD58 IMMP2L NEK9 NOTCH2NLC RNF2 ADAM28 NOPCHAP1 RHBDD1 PSPC1 HLA-DQA1 PPARGC1B ZNF618 STRN4 NUBP1 DNAJC11 PIP5K1A WTAP SLC25A3 PDS5B MEF2D HIF1A LMBRD1 SDCCAG8 ERGIC1 KMT5B GOLIM4 SCRN1 UBE2K EIF1 MAML3 TTBK2 ZFP90 QKI LRRC69 UTP18 FAM120AOS SKIC3 ARHGAP21 NFKBIZ KAT2A OCIAD1 PKIB ADCK1 PCNX4 SETBP1 CSDE1 SEPTIN2 C3 RHEB NEK10 QRSL1 MKKS MAN2A1 SOS2 PCBD2 ADAMTS10 GIGYF1 UQCRC2 IRAK3 DOP1B TANC2 RCOR3 TBCA PI4K2A RMND1 MED21 MRPL3 KATNBL1 ENO4 TRIM66 NDUFA10 CTNNA1 HOOK3 FAF2 GPI POLA1 ASPH AP4E1 RIC1 DRAM2 NDUFS1 GCNT2 CTNND1 KCTD9 RAC1 SIRPA SRSF10 NRF1 CEP57L1 CISD2 OCRL PTPN2 SLC15A3 MFSD12 LEMD2 PHC2 YWHAQ RUNX1 CNPY2 VDAC3 SIAH1 CHD6 MAP3K14 EFL1 CARF SREBF1 XPO1 BCL6 RNF144B USP33 NAA20 EEF1AKMT2 EIF4H TLR5 AFG3L2 IP6K2 DPYD ZNF785 WBP4 MMP24OS OSBPL1A TARDBP OGFRL1 PDE4B KLHL2 SYK SACS SESTD1 ATP5MG UGP2 SHPRH SZRD1 YWHAE SNX4 NSUN3 FBXO21 ZNF124 DTNA CDC50A FAM135A FDFT1 ERCC6 HDAC9 ARPC5 FNTB SRGAP2C EPB41L2 SPATA7 RAD50 SLC36A4 ZNF710 WNT2B EXT2 VOPP1 ZNF736 ADGRB3 SNX10 UQCC1 CSF1R TPRG1 STAT2 SSH1 MX2 ZNF546 ELK4 PANK3 IL18 SRP19 SLC25A29 RCBTB2 CASD1 SERTAD2 ARHGAP22 IFNGR1 REEP3 MIB1 SEC63 NF1 DDB2 KCNIP1 ALKBH8 ANKRD40 DIDO1 MAP3K5 SSBP2 SLC30A9 ADNP MED13 INTS10 ITGAV KDSR IPCEF1 SEC23A VKORC1L1 CDYL MIDEAS ZNF518A GDI2 COPG2 HEXB DCTN2 NUP93 NMD3 FKTN SH2B1 MICAL1 PSMC4 ERV3-1 PPARD DDX52 CLNS1A TSEN2 ARFIP1 EIF3L NUMB PAN2 ATG4C NEDD4L GAS2L3 FBXO4 ZXDC HNRNPM CCDC112 PHACTR4 GTF2IRD2B TESK2 EMC2 YTHDC1 STX12 BCKDHB SPINT2 UBE3D RPE IL15 SLC49A4 NBN COMMD1 FRS2 IGSF21 MTF2 CALM2 KCMF1 RARS2 ADAM9 CMPK2 PRELID2 ZNF641 HECTD1 BTG2 GABARAP HAUS6 TATDN1 TRIQK TIAM1 RAP2A PRLR PIK3C3 MTR FGL2 RASSF8 CPA6 RTF2 NMNAT1 SPG21 ANXA5 PPM1B TCERG1 CUX1 FXR1 EXOG P3H2 SMIM35 ATE1 FCHO2 MED26 MTHFR ATP6AP2 KCNMB4 DBF4B IMMT TRMT61B ALKBH1 PLXNC1 BCOR ADAM17 CAPN3 STK3 CD86 SMARCB1 MYOF FCGBP CTSB CDC42BPB VASH1 AGL ZNHIT6 HLA-DRA ZNF516 BCO2 CDKL3 DHX15 MICU3 MVP FMNL2 EEIG2 CIRBP PTEN SUPT3H CACNA2D3 MKLN1 FGGY OLR1 OPA1 IRF8 C3AR1 CLEC12A RPRD1B SYT17 TTLL4 SUN1 USP53 POU2F1 ASB8 TRIP11 UBAP2L INO80 GTF2IRD1 SOCS6 TASL TAF15 TUG1 CUL3 PGK1 SMIM8 FAM193A OXA1L JMJD1C MAP3K7 SPATS2 SETD7 DHRS9 CREBRF ZNF254 GOLGA1 TCP11L1 DOCK1 PTAR1 PDE8A DNAJC3 SF3B3 LAIR1 ALCAM EIF4G2 USP25 CLCC1 RUNX2 CLCN6 PDCD6IP SORT1 PRMT3 ARHGEF10L PFKL EIF4A2 NHLRC2 TVP23A FCGR3A SCIN MTCL2 ARHGAP32 CHPT1 NCOR2 VCP WRNIP1 PSMB7 MRPS6 CRYBG3 KPNA1 LMO2 DDX59 PTAFR RAP2B SDHD HMG20A CYBB HSPA4 CACNB4 ARHGAP24 TLK2 INSR WDR43 DAGLB ZNF438 TMED10 DENR RAPH1 MTMR2 STX6 ETV5 METTL8 TIMP2 LRRC28 SEM1 TBC1D8 ZNF236 DMAC2L ARMC8 SH3RF1 SLC11A2 BTBD1 OSBPL9 ZC3H11A LARP1 ETF1 MAN2B1 MAPRE1 OSCAR SENP6 APBB1IP PTTG1IP ACOT11 CCNI HDAC2 DMTF1 BMF FOXN3 PARN ADCY2 FAM120C TUBA1B C22orf39 GTF2I CDIN1 CREBL2 AIDA PRAM1 KHDC4 CSF2RA ZBTB46 NFE2L1 UBE2E1 YBX1 MEF2A ATF7 PTPRO ZNF274 KCNK13 SKI CLIP1 NRP2 UNKL ZYX CCDC171 SLF2 RNPC3 ZC3H13 MED4 PPA2 RNF19B CYTH3 GLMN DCTD MOB1A PEX2 ZNRF2 DOCK4 MIA3 PLEKHO1 CENPP ITM2B CSTPP1 ZNF532 EAF2 AOPEP HNRNPA2B1 CTDSP2 MAST2 PPP1R12A SLC2A13 FAM185A SCRG1 VPS54 NCEH1 RECK SLC20A2 DPYSL2 VAMP3 BLTP3B UBE2E3 GPATCH2L HLA-DQB1 DDX42 TMEM65 SFPQ METTL9 PABPC4 FAR1 MED14 HSPBAP1 MZF1 ZNF333 MTX2 ATXN3 NPLOC4 SLMAP SLC38A9 MAX UGCG TACC1 ZFHX3 EPB41L3 ATP6V0A1 FAM168A KIAA1958 UBL3 MTHFD2L GARNL3 CD164 ZNF638 DYNC1LI2 ZNF595 CREB5 AIG1 TOM1L2 HGF SLC25A36 DLGAP4 ATL3 SP1 MEIKIN PPP1R10 IPO5 LUC7L2 PPP2R2A GLYATL1 DOCK5 KDELR2 CNOT6 TNKS SMC5 OS9 ZNF737 SDCBP FNDC3A GASK1B UBE2O USP14 LILRB4 TNPO2 CX3CR1 LPGAT1 CCDC50 ETV6 AKAP8L NPHP3 ATP5MJ ROCK2 SSBP1 PLD2 STK32B BEAN1 APAF1 TNRC18 CS CDV3 SSR3 FOXN2
Column: 41467_2025_62964_MOESM10_ESM.xlsx-Macro16-gene

Paper: PMC12375038 (part 14 of 17)
